Gene lists read by software from the paper's tables and supplementary files (Rummagene). Names were converted to human gene symbols, whatever the organism studied; row order is not kept.

Genes (2204): A4GALT, AADAT, ABCA1, ABCA13, ABCA6, ABCA8, ABCA9, ABCB5, ABCC9, ABHD2, ABI3BP, ABL2, ABLIM3, ABRAXAS1, ACAD11, ACAN, ACBD3, ACKR4, ACOX2, ACP7, ACSL4, ACSM5, ACSS3, ACTA2, ACTN1, ACTR10, ACTRT3, ACVR1, ADAM12, ADAM33, ADAM9, ADAMTS1, ADAMTS12, ADAMTS14, ADAMTS15, ADAMTS2, ADAMTS5, ADAMTS6, ADAMTSL1, ADCY4, ADCY6, ADCY8, ADD3, ADGRA2, ADGRB2, ADGRL2, ADGRL4, ADH1B, ADH5, ADIRF, ADM, ADORA1, ADPRH, AEBP1, AFAP1, AFF4, AGAP1, AGTR1, AHI1, AHNAK, AHNAK2, AHR, AHRR, AIDA, AIG1, AIMP1, AK5, AK6, AKAP11, AKAP12, AKR1C1, AKR1C2, AKR1C3, ALCAM, ALDH1A3, ALDH1L2, ALDH3B1, ALPK2, AMOTL1, AMOTL2, AMZ2, ANGPT1, ANGPTL1, ANGPTL2, ANGPTL4, ANGPTL5, ANK2, ANKH, ANKIB1, ANKRD12, ANKRD2, ANKRD28, ANKRD29, ANKRD30B, ANKRD35, ANKRD42, ANKRD50, ANKRD53, ANO3, ANPEP, ANTXR1, ANTXR2, ANXA1, ANXA10, AOPEP, AOX1, AP3S1, AP4E1, APBA1, APBB2, APCDD1L, APLF, APLN, APLP2, APOBEC3C, APOLD1, APP, APPL2, AR, ARB2A, ARFGAP3, ARHGAP12, ARHGAP20, ARHGAP21, ARHGAP22, ARHGAP23, ARHGAP24, ARHGAP28, ARHGAP29, ARHGAP32, ARHGAP35, ARHGAP6, ARHGEF10, ARHGEF12, ARHGEF25, ARHGEF28, ARHGEF33, ARID5B, ARL4AP5, ARL4C, ARMC9, ARMCX1, ARMCX2, ARMCX3, ARMH4, ARNT2, ARRDC3, ARSI, ARSJ, ARSK, ASAP1, ASAP2, ASAP3, ASPH, ATL3, ATOH8, ATP10D, ATP13A3, ATP2B1, ATP2B4, ATP7A, ATP8B1, ATP9A, ATXN3, AVPI1, AXL, AZI2, B3GALNT1, B3GALT2, B3GNT9, B4GALT1, BAALC, BACE1, BACE2, BACH1, BAG2, BAG3, BANK1, BARX1, BASP1, BBOF1, BBS10, BCAP29, BCAR1, BCL10, BCL2L13, BCL6, BDKRB1, BDKRB2, BDNF, BEND6, BEX3, BGN, BHLHE40, BHLHE41, BHMT2, BICC1, BIVM, BLID, BLTP1, BMAL2, BMERB1, BMP1, BMP3, BMPER, BMPR1A, BMPR2, BNC1, BNC2, BNIP3, BNIP3L, BOC, BPGM, BRINP1, BTBD19, BTBD8, BTC, C11orf58, C11orf87, C11orf96, C12orf56, C12orf75, C14orf132, C14orf39, C19orf12, C1GALT1, C1GALT1C1L, C1QTNF1, C1R, C1RL, C1S, C1orf198, C1orf54, C22orf23, C2CD2, C2orf69, C3orf80, C5orf24, C7, C7orf25, C8orf48, C8orf88, CA12, CA9, CABP1, CABYR, CACNA1A, CACNA1C, CACNA2D1, CACNB3, CADM1, CADPS2, CALB2, CALCOCO1, CALD1, CALHM5, CALU, CAMK1G, CAMK2D, CAMK2N1, CAMLG, CAMSAP2, CAPN2, CAPS2, CARD6, CAST, CATSPERT, CAV1, CAV2, CAVIN1, CAVIN3, CBLN3, CBR3, CC2D2A, CCBE1, CCDC110, CCDC112, CCDC122, CCDC14, CCDC148, CCDC149, CCDC158, CCDC170, CCDC188, CCDC191, CCDC47, CCDC50, CCDC68, CCDC74A, CCDC74B, CCDC8, CCDC80, CCDC82, CCDC89, CCDC90B, CCDC91, CCDC92, CCKAR, CCL13, CCL2, CCL26, CCL28, CCN1, CCN2, CCN3, CCN4, CCN5, CCN6, CCND1, CCNG1, CCNG2, CCPG1, CD109, CD248, CD276, CD44, CD59, CD68, CDC14B, CDC42BPA, CDCP1, CDH11, CDH13, CDH2, CDH6, CDK14, CDK15, CDK20, CDK2AP1, CDKL2, CDKN1A, CDKN2A, CDKN2B, CDKN2C, CDO1, CDR2L, CEBPD, CEMIP, CEP126, CEP162, CEP170, CEP290, CEP63, CERCAM, CFAP20DC, CFAP263, CFAP299, CFAP300, CFAP36, CFAP53, CFAP58, CFAP69, CFAP96, CFAP97, CFH, CFI, CFL2, CH25H, CHD9, CHI3L1, CHIC1, CHL1, CHMP1B, CHMP2B, CHMP3, CHPF, CHRDL1, CHST1, CHST3, CHSY3, CIART, CIBAR1, CIMAP1C, CIMAP3, CIZ1, CLCA2, CLCF1, CLCN3, CLDN11, CLDN12, CLEC3B, CLGN, CLIC4, CLIP3, CLMP, CLOCK, CLSTN2, CLU, CLXN, CMBL, CMKLR2, CMYA5, CNGA3, CNIH1, CNIH3, CNN1, CNN3, CNOT12, CNRIP1, CNTLN, CNTN3, CNTNAP1, CNTNAP3B, CNTNAP4, COL10A1, COL11A1, COL12A1, COL13A1, COL14A1, COL16A1, COL1A1, COL1A2, COL21A1, COL24A1, COL25A1, COL3A1, COL4A1, COL4A2, COL4A4, COL5A1, COL5A2, COL5A3, COL6A1, COL6A2, COL6A3, COL7A1, COL8A1, COL8A2, COLEC12, COMP, COPB2, COPS2, COPZ2, CORO2B, COX20, COX7A1, COXFA4L2, CPA4, CPEB1, CPEB2, CPED1, CPNE7, CPQ, CPS1, CPT1C, CPXM2, CPZ, CREB3L1, CRIM1, CRISPLD1, CRISPLD2, CRTAP, CRYAB, CRYBG3, CSDC2, CSDE1, CSF1, CSGALNACT2, CSMD2, CSNK1A1, CSNK1G3, CSPG4, CSRNP3, CST1, CSTA, CTBS, CTDSP2, CTF1, CTHRC1, CTIF, CTNNAL1, CTSA, CTSB, CTSF, CTSK, CTSL, CTSO, CTTN, CTTNBP2NL, CUL4B, CXCL12, CXCL2, CXXC5, CYB5R3, CYBRD1, CYGB, CYP1B1, CYP27C1, CYP2U1, CYP39A1, CYS1, DAAM2, DAB2, DACT1, DAPK2, DCAF6, DCBLD2, DCDC1, DCLK1, DCN, DCUN1D3, DCUN1D4, DDAH1, DDO, DDR2, DDX43, DDX5, DENND2B, DENND2C, DEPDC7, DEPP1, DGKI, DHX32, DIO2, DIP2C, DIRAS1, DIRAS3, DIXDC1, DKK1, DKK3, DLC1, DLG5, DLX1, DLX2, DLX3, DLX5, DLX6, DMKN, DMRTA1, DNAAF11, DNAAF19, DNAH5, DNAI3, DNAI4, DNAJB4, DNAJC13, DNALI1, DOCK1, DOCK5, DOK5, DPP4, DPT, DPYSL2, DPYSL3, DRAM1, DRP2, DSE, DSEL, DSP, DST, DSTN, DTNA, DTWD1, DUSP1, DUSP10, DUSP4, DUSP5, DUSP6, DYNC1I2, DYNC2H1, DYNC2I1, DYNC2LI1, DYNLT3, DYRK3, DZIP1, DZIP1L, DZIP3, EBF1, EBF2, EBF3, ECHDC1, ECM1, ECM2, ECT2L, EDA2R, EDEM3, EDIL3, EDNRA, EEA1, EFCAB6, EFCAB7, EFEMP1, EFEMP2, EFHC2, EFNA5, EFS, EGFLAM, EGFR, EGLN1, EGR1, EGR2, EGR3, EHBP1, EHD2, EHD3, EIF2AK2, EIF4G3, ELK3, ELL2, ELN, ELOVL3, ELOVL4, EMC4, EMILIN1, EML1, EMP1, EMP2, EMX2, EN1, ENAH, ENDOD1, ENG, ENOX1, ENPEP, ENPP1, ENPP2, ENPP5, ENTPD3, EOGT, EPAS1, EPB41L2, EPDR1, EPG5, EPGN, EPHA2, EPHA3, EPHA5, EPN2, EPS8, EREG, ERFE, ERLEC1, ERLIN2, ERMAP, ERO1A, ERRFI1, ESF1, ESM1, ESR1, ETAA1, ETFDH, ETV1, ETV5, EVA1A, EVC, EVC2, EVI2A, EVI5, EXOC1, EXOC5, EXT1, EXTL1, EXTL2, EYA1, EYA2, EYA4, F2RL2, F8, FAM110B, FAM114A1, FAM13C, FAM167B, FAM171B, FAM180A, FAM187A, FAM204A, FAM20A, FAM20C, FAM3C, FANK1, FAP, FARP1, FAS, FAT1, FAT2, FAT4, FAXDC2, FBLN1, FBLN2, FBLN5, FBLN7, FBN1, FBXL2, FBXL7, FBXO17, FBXO32, FEM1C, FER, FER1L5, FER1L6, FERMT2, FEZ1, FGD1, FGF1, FGF10, FGF14, FGF16, FGF18, FGF2, FGF5, FGF7, FGFR1, FGFRL1, FHIP2A, FHL1, FHL2, FHOD3, FIBIN, FIG4, FIP1L1, FJX1, FKBP10, FKBP14, FKBP7, FKBP9, FLG, FLNC, FLOT1, FLRT2, FLRT3, FMN2, FMO2, FMO3, FMOD, FN1, FNDC1, FNDC3B, FNDC4, FNIP1, FOS, FOSB, FOSL1, FOSL2, FOXC1, FOXC2, FOXD1, FOXF2, FOXL1, FOXP1, FOXP2, FOXQ1, FRA10AC1, FRMD4A, FRMD5, FRMD6, FRMPD4, FRS2, FST, FSTL1, FUT8, FXR1, FYCO1, FZD1, FZD6, FZD7, FZD8, G0S2, GABARAPL1, GABRE, GADD45A, GALNT1, GALNT15, GALNT2, GALNT5, GAP43, GAS1, GAS6, GATA6, GBE1, GCC2, GCNT1, GDF5, GDF6, GDNF, GEM, GFPT2, GFRA1, GGT5, GHR, GIGYF2, GINM1, GJA1, GJB2, GJC1, GJD3, GLI2, GLI3, GLIPR1, GLIS1, GLIS2, GLIS3, GLRB, GLRX, GLS, GLT8D2, GLYATL2, GMNC, GNA14, GNAI1, GNG11, GNG12, GNPDA2, GNPNAT1, GOLGA2, GOLGA4, GOLGA8O, GOLGA8Q, GOLGB1, GOLIM4, GOLM1, GOLM2, GOPC, GPC1, GPC6, GPER1, GPNMB, GPR161, GPR176, GPR39, GPR88, GPRASP2, GPRC5A, GPX8, GRAMD2B, GRB14, GREM1, GREM2, GRIA1, GRIA3, GRIK1, GRIN2A, GSC, GSTM2, GSTM5, GTF2H2C, GULP1, GXYLT2, H6PD, HAND2, HAPLN1, HAS1, HAS2, HBEGF, HBP1, HCFC1R1, HCFC2, HDGFL3, HDLBP, HECTD2, HECW2, HEG1, HEPH, HERC4, HES1, HEXB, HFE, HGF, HHIPL1, HHIPL2, HIF1A, HK2, HLX, HMCN1, HMGA2, HOXA10, HOXA11, HOXA13, HOXA3, HOXA5, HOXA6, HOXA7, HOXA9, HOXC10, HOXC11, HOXC4, HOXC5, HOXC6, HOXC8, HOXC9, HOXD8, HR, HRCT1, HRH1, HS3ST3A1, HSD11B1, HSD17B6, HSDL2, HSP90B1, HSPA12A, HSPA4L, HSPB2, HSPB6, HSPB7, HTR1F, HTR2A, HTR2B, HTR7, HTRA1, HTRA3, HYCC1, HYDIN, ID1, ID4, IER3, IER5L, IFI16, IFI27L2, IFI44, IFI44L, IFI6, IFIT1, IFIT2, IFIT3, IFIT5, IFITM10, IFNE, IFT140, IFT22, IFT38, IFT46, IFT56, IFT57, IFT70A, IFT80, IFT81, IFT88, IFTAP, IGBP1, IGF1, IGFBP3, IGFBP4, IGFBP5, IGFBP6, IGFBP7, IGIP, IGSF10, IHO1, IKBIP, IL11, IL13RA1, IL13RA2, IL17RD, IL1R1, IL20RA, IL36R, IL6, IL6ST, IL7, INHBA, INSYN2A, INSYN2B, IQGAP1, IRAG1, IRS1, IRX2, IRX3, IRX5, IRX6, ISLR, ISM1, ITGA1, ITGA10, ITGA11, ITGA2, ITGA3, ITGA7, ITGA8, ITGAV, ITGB1, ITGB3, ITGB5, ITGB8, ITGBL1, ITPRIP, ITPRIPL2, JAK2, JCAD, JCHAIN, JDP2, JHY, JRKL, JUN, KANK2, KANSL1L, KATNAL2, KAZALD1, KAZN, KCNA4, KCND2, KCNE4, KCNH1, KCNJ15, KCNJ8, KCNK1, KCNK15, KCNK2, KCNMA1, KCNQ5, KCNS1, KCNS2, KCNT2, KCTD1, KCTD11, KCTD12, KCTD16, KCTD3, KCTD4, KCTD9, KDELR2, KDELR3, KDSR, KIAA0408, KIAA0825, KIAA1217, KIAA1549L, KIAA1614, KIAA1755, KIDINS220, KIF13A, KIF26B, KIF3A, KIF3B, KIF5B, KIF7, KIFAP3, KIFBP, KIRREL1, KITLG, KLF10, KLF4, KLF9, KLHL9, KRCC1, KRR1, KRT16, KRT19, KRT222, KRTAP1-5, KTN1, KY, KYAT3, L3HYPDH, LACC1, LAMA1, LAMA2, LAMA3, LAMA4, LAMB1, LAMB2, LAMB3, LAMC1, LAMC2, LAMP2, LANCL3, LAPTM4A, LARP6, LAYN, LBP, LCA5, LDB2, LDHA, LDOC1, LEP, LEPR, LEPROT, LGALS3, LGALS3BP, LGR4, LHFPL6, LIF, LIFR, LIG4, LIMA1, LIMCH1, LIMS4, LIN7A, LIN7C, LINGO2, LMCD1, LMNA, LMO7, LMOD1, LNPK, LNX1, LOX, LOXL1, LOXL2, LOXL4, LPAR1, LPIN3, LRATD1, LRCH2, LRIG3, LRP1, LRP11, LRP12, LRP1B, LRRC15, LRRC17, LRRC2, LRRC27, LRRC32, LRRC43, LRRC49, LRRC58, LRRC66, LRRCC1, LRRFIP2, LRRK2, LRRN4CL, LRRTM2, LTBP1, LTBP2, LTBP3, LUM, LURAP1L, LXN, LY96, LYNX1, LYPD1, LYPD6, LYPD6B, LYSMD3, LZTFL1, MAB21L1, MAB21L2, MACF1, MAFF, MAGI1, MAGI2, MALL, MAMDC2, MAMLD1, MAN1A1, MAOB, MAP1A, MAP1B, MAP3K20, MAP4K4, MAP4K5, MAP6, MAP7D3, MAP9, MAPK10, MAPK3, MARCHF4, MARVELD1, MAT2A, MBNL2, MBOAT2, MBTPS2, MCC, MCFD2, MCHR1, MDFIC, MDGA1, MDH1B, MDM2, ME1, MEDAG, MEF2A, MEGF8, MEIS1, MEIS2, MEOX2, MET, MFAP2, MFAP4, MFAP5, MFGE8, MFN1, MFSD1, MIA3, MICU1, MICU3, MID1, MIER1, MILR1, MIMS2, MINDY2, MKX, MLF1, MLPH, MME, MMP14, MMP16, MMP19, MMP2, MMP3, MNS1, MOCS2, MOK, MORN4, MOXD1, MPDZ, MPP4, MPV17, MRAS, MRGPRF, MRPS6, MSANTD3, MSRB3, MSTN, MT1M, MT2A, MTCL1, MTCL3, MTMR11, MTUS2, MUC1, MXI1, MXRA5, MXRA7, MXRA8, MYBPH, MYH15, MYL9, MYLK, MYO10, MYO1B, MYO1C, MYO1E, MYOF, MYOZ2, MYPN, N4BP2L2, NAALADL2, NAB2, NALCN, NALF1, NAP1L1, NAV1, NAV2, NAV3, NBEAL1, NBL1, NBPF10, NBPF14, NBR1, NCAM2, NCKAP1, NCKAP5, NCOA7, NCS1, NDFIP2, NDNF, NDP, NDRG1, NDUFS4, NECTIN3, NEGR1, NEK1, NEK10, NEK11, NEK6, NEK7, NEO1, NET1, NEXN, NFASC, NFAT5, NFATC4, NFE2L1, NFE2L2, NFIC, NFIL3, NFIX, NFKBIZ, NFYB, NGF, NHS, NIBAN2, NID2, NIPAL2, NKAPL, NKIRAS1, NKX3-1, NKX3-2, NKX6-1, NLGN1, NLGN4Y, NLRP10, NMD3, NME5, NMNAT2, NNMT, NOL8, NOMO1, NOTCH2, NOTCH2NLA, NOTCH3, NPC1, NPHP1, NPHP3, NPIPA9, NPR2, NPR3, NPTX1, NPY2R, NR0B1, NR1D1, NR1D2, NR2F2, NR3C1, NR4A1, NR4A2, NR4A3, NRG1, NRG2, NRIP1, NRN1, NRP1, NRXN2, NSA2, NT5E, NTF3, NTM, NTN4, NTNG1, NTRK2, NTSR1, NUAK1, NUCB2, NUDT12, NUDT6, NUMB, NUPR1, NXPH4, OAT, ODF2L, OLFML1, OLFML2A, OLFML2B, OLFML3, OMD, OPCML, OPTN, OS9, OSBPL1A, OSBPL8, OSMR, OSR1, OSR2, OSTC, OTUD7B, OXCT1, OXR1, OXTR, P2RX6, P3H2, P3H3, P4HA1, P4HA2, P4HA3, PABPC5, PAFAH1B2, PALLD, PALM2AKAP2, PALMD, PAM, PAMR1, PAPPA, PAPPA2, PAPSS1, PAPSS2, PAQR5, PAQR7, PARD3, PARD3B, PARP3, PARVA, PCDH18, PCDH9, PCDHA3, PCDHB10, PCDHB14, PCDHB5, PCDHB6, PCDHB7, PCDHGA1, PCDHGA10, PCDHGA11, PCDHGA12, PCDHGA2, PCDHGA3, PCDHGA4, PCDHGA5, PCDHGA6, PCDHGA7, PCDHGA8, PCDHGA9, PCDHGB1, PCDHGB2, PCDHGB3, PCDHGB4, PCDHGB5, PCDHGB6, PCDHGB7, PCDHGC3, PCDHGC4, PCDHGC5, PCMTD1, PCOLCE, PCOLCE2, PCSK1, PCYOX1, PDCD1LG2, PDE1A, PDE1C, PDE3A, PDE4DIP, PDE5A, PDE7B, PDGFC, PDGFD, PDGFRA, PDGFRB, PDK4, PDLIM4, PDLIM5, PDLIM7, PDZRN3, PEA15, PEAK1, PEAR1, PENK, PER3, PERP, PEX5L, PFDN1, PFKM, PFN2, PGAP4, PGF, PGM1, PGR, PGRMC2, PHAX, PHC2, PHEX, PHF11, PHLDA1, PHLDA3, PHLDB1, PHLDB2, PHTF1, PHYH, PHYHIP, PIERCE2, PIGF, PIH1D2, PIP4P2, PJA2, PKD2, PKIG, PKM, PKP1, PLA2G12A, PLA2G4A, PLA2G5, PLA2R1, PLAC9, PLAG1, PLAT, PLAU, PLAUR, PLCB4, PLCD4, PLCE1, PLEKHA4, PLEKHA5, PLEKHH2, PLK2, PLOD1, PLOD2, PLPP3, PLPP4, PLPP7, PLPPR4, PLS3, PLSCR4, PLXNA1, PLXNA4, PLXNB3, PMP22, PNLIPRP3, PNMA2, PNMA8A, PNMA8B, PNPLA3, PODN, PODNL1, POFUT4, POGLUT2, POGLUT3, POLI, POLR3D, POPDC1, POPDC3, POSTN, PPA2, PPARGC1A, PPFIA2, PPFIA4, PPFIBP1, PPIC, PPIL4, PPIL6, PPL, PPP1R12A, PPP1R14C, PPP1R3C, PPP1R3G, PPP2R3A, PPP3CA, PRAF2, PRCD, PRDM16, PRDM5, PRDM8, PRELID2, PRELP, PREPL, PRG4, PRICKLE1, PRICKLE2, PRKAA2, PRKAR1A, PRKD1, PRKG1, PRNP, PROS1, PRPH2, PRR16, PRRG1, PRRT2, PRRX1, PRRX2, PRSS12, PRSS23, PRSS3, PRTFDC1, PRUNE2, PSAP, PSD3, PSG5, PSORS1C1, PTCHD4, PTEN, PTGDS, PTGES, PTGFR, PTGIS, PTGS2, PTHLH, PTN, PTP4A2, PTPN13, PTPN14, PTPN20, PTPRG, PTPRK, PTPRM, PTPRN, PTPRQ, PTPRS, PTPRU, PTX3, PURA, PUS7L, PXDC1, PXDN, PXK, PYGO1, QSOX1, R3HDM2, RAB10, RAB13, RAB23, RAB27B, RAB31, RAB34, RAB36, RAB3B, RAB3GAP1, RAB6A, RAB7B, RAB9B, RABGEF1, RAD50, RAET1E, RAET1G, RAI14, RAI2, RALGPS2, RANBP3L, RAP1B, RAPH1, RARG, RARRES1, RASA1, RASAL2, RASD1, RASD2, RASL11A, RASSF10, RASSF8, RASSF9, RBBP8, RBFOX2, RBM43, RBMS1, RBMS2, RBMS3, RBP4, RBPJ, RBPMS, RCAN1, RCAN2, RCN1, RCN3, RECK, RECQL, REEP3, REP15, REV3L, REXO2, RFTN2, RFX8, RGMB, RGN, RGS17, RGS20, RGS4, RHBDF1, RHBDL2, RHOBTB3, RHOD, RHOQ, RILPL1, RIMS1, RIN2, RIPOR3, RMDN2, RNASE4, RND3, RNF11, RNF152, RNF180, RNF182, RNF217, RNF24, RNLS, RO60, ROBO1, ROCK2, ROR1, RORB, ROS1, RP1, RPGRIP1L, RPS27L, RPS6KA2, RPS6KA6, RRAGB, RRAGC, RRAS, RRBP1, RRM2B, RSPH3, RTL5, RTL8B, RTL8C, RTN4, RTN4RL1, RUBCNL, RUFY1, RUFY3, RUNX1T1, RUNX2, RUSC2, RWDD1, RWDD2B, S100A13, S100A16, S100A6, SACS, SAMD11, SAMD8, SAMD9, SAMD9L, SAMTOR, SAP30, SAR1A, SASH1, SATB2, SAV1, SBDS, SBF2, SBSN, SCARA3, SCARA5, SCARB2, SCG2, SCG5, SCN2A, SCN8A, SCUBE3, SDC2, SDC4, SDCBP, SDCCAG8, SEC16B, SEC22B, SEC24D, SEC31A, SEC62, SEMA3A, SEMA3C, SEMA3E, SEMA5A, SEMA6D, SEMA7A, SEPTIN10, SEPTIN11, SEPTIN7, SERINC1, SERINC3, SERP2, SERPINB2, SERPINE1, SERPINE2, SERPINF1, SERPING1, SERTAD2, SERTAD4, SESTD1, SETD7, SFRP1, SFRP4, SGCB, SGCD, SGCE, SGIP1, SGMS2, SH2D4A, SH3BGR, SH3BP4, SH3D19, SH3PXD2A, SH3PXD2B, SH3RF1, SH3RF3, SHC1, SHISA4, SHISAL1, SHOX, SHOX2, SIAE, SIGLEC15, SIL1, SIM2, SIX1, SIX2, SIX4, SKAP2, SKIC3, SLAIN2, SLC12A8, SLC13A4, SLC14A1, SLC16A2, SLC16A4, SLC1A1, SLC20A1, SLC22A23, SLC22A3, SLC25A27, SLC25A43, SLC25A46, SLC26A4, SLC2A10, SLC2A12, SLC2A13, SLC2A5, SLC30A4, SLC30A9, SLC35E4, SLC35F5, SLC35G2, SLC38A2, SLC38A5, SLC39A6, SLC41A1, SLC41A2, SLC44A1, SLC4A3, SLC4A4, SLC4A7, SLC5A3, SLC6A15, SLC7A8, SLC8A1, SLC9A7, SLC9C1, SLC9D1, SLFN12, SLFN5, SLIT2, SLIT3, SLITRK4, SLK, SLPI, SMAD6, SMAD7, SMAD9, SMAGP, SMARCA1, SMARCE1, SMCO2, SMIM10, SMIM14, SMIM3, SMOC1, SMPDL3A, SMTN, SMURF2, SNAI1, SNAI2, SNAP25, SNAPC1, SNED1, SNRNP27, SNTB1, SNTB2, SNX25, SNX33, SNX7, SNX9, SOBP, SOCS3, SOCS5, SOCS6, SOD3, SORBS2, SOX5, SOX6, SOX9, SPAG16, SPAG17, SPAG9, SPART, SPATA18, SPATA6, SPATS2L, SPEF2, SPEG, SPESP1, SPIN1, SPIRE1, SPOCD1, SPOCK1, SPRED1, SPRED2, SPRED3, SPRY1, SPRY2, SPRY4, SPTBN1, SPTBN4, SPTLC3, SPTY2D1, SPX, SREK1, SRGAP1, SRPK3, SRPX, SRPX2, SRSF11, SSB, SSC5D, SSH1, SSPN, SSX2IP, ST13, STAC, STAG1, STAG2, STAM2, STARD13, STAT1, STAT2, STBD1, STC1, STC2, STEAP1, STEAP1B, STEAP2, STEAP3, STEAP4, STK17A, STK17B, STMN2, STON1, STRIP2, STS, STX1A, STX7, STXBP1, STXBP3, STXBP5, SUGCT, SULF1, SUSD5, SV2A, SVEP1, SVIL, SYAP1, SYDE1, SYNC, SYNDIG1, SYNE1, SYNJ2, SYNM, SYNPO, SYNPO2, SYT11, SYT12, SYT7, SYTL5, TAF13, TAF7L, TAGLN, TANK, TBC1D12, TBC1D19, TBC1D2, TBC1D8B, TBX15, TBX18, TBX2, TBX3, TCAF1, TCEA3, TCEAL1, TCEAL3, TCEAL4, TCEAL7, TCEAL8, TCEAL9, TCTN1, TCTN2, TDRD6, TEAD1, TEAD3, TEK, TENM3, TENM4, TENT5A, TEX9, TFPI, TFPI2, TGFB1I1, TGFB2, TGFB3, TGFBI, TGFBR2, TGM2, THBS1, THBS2, THBS3, THNSL2, THSD1, THSD4, THY1, TICAM2, TIMP1, TIMP2, TIMP3, TIPARP, TIPE3, TJP1, TK2, TLCD2, TLCD5, TLN1, TLN2, TLR3, TLR4, TM4SF1, TM4SF20, TM9SF3, TMCO1, TMED2, TMED7, TMEFF2, TMEM100, TMEM119, TMEM127, TMEM132B, TMEM14A, TMEM158, TMEM171, TMEM200A, TMEM200B, TMEM233, TMEM237, TMEM255B, TMEM26, TMEM263, TMEM35A, TMEM43, TMEM47, TMEM65, TMEM67, TMEM87B, TMEM98, TMF1, TMOD2, TMT1A, TMTC1, TMTC3, TMX3, TNC, TNFAIP6, TNFRSF10D, TNFRSF11B, TNFRSF12A, TNFRSF19, TNFSF11, TNS1, TNS2, TOPORS, TOR1AIP1, TOX2, TP53BP1, TP63, TPBG, TPD52L1, TPM1, TPM2, TPM4, TPST1, TRAF3IP2, TRAK2, TRAM1L1, TRAM2, TREM1, TRH, TRIB1, TRIB2, TRIM22, TRIM32, TRIO, TRIOBP, TRIP10, TRIP11, TRIQK, TRO, TRPA1, TRPC1, TRPC3, TRPC4, TRPS1, TSC22D1, TSC22D2, TSHZ2, TSHZ3, TSLP, TSPAN1, TSPAN11, TSPAN5, TSPAN6, TSPYL2, TSPYL5, TTC3, TTC8, TTLL7, TUB, TULP3, TUSC3, TWF1, TWIST1, TWIST2, TWSG1, TXNDC15, UACA, UAP1, UBA5, UBE2E3, UBE2H, UFSP2, UGDH, UGGT2, UHRF2, ULBP2, ULBP3, UNC5B, UNC5C, USO1, USP53, UTP11, VANGL1, VASN, VAX2, VCAM1, VCAN, VCL, VDR, VEGFA, VEGFB, VEGFC, VEPH1, VGLL3, VIM, VIT, VKORC1, VMP1, VPS13A, VPS41, VSTM4, VSTM5, VWA5A, WASF3, WASHC2A, WASHC2C, WASHC3, WASL, WBP4, WDFY2, WDR19, WDR35, WFDC1, WIPI1, WLS, WNT16, WNT5A, WNT5B, WWTR1, XG, XYLT1, YAP1, YBX3, YES1, YIPF5, YWHAE, ZBTB20, ZBTB38, ZBTB4, ZBTB41, ZBTB47, ZBTB8A, ZC2HC1A, ZC3H6, ZC3HAV1L, ZCCHC24, ZCWPW2, ZDHHC1, ZDHHC21, ZDHHC7, ZEB1, ZFHX4, ZFP36, ZFP36L1, ZFP91, ZFYVE9, ZHX3, ZMAT3, ZMPSTE24, ZMYND11, ZNF106, ZNF135, ZNF214, ZNF221, ZNF229, ZNF239, ZNF25, ZNF280D, ZNF281, ZNF300, ZNF302, ZNF334, ZNF354C, ZNF365, ZNF385D, ZNF404, ZNF415, ZNF423, ZNF436, ZNF454, ZNF471, ZNF503, ZNF521, ZNF626, ZNF662, ZNF667, ZNF703, ZNF883, ZRANB2, ZSCAN23, ZSCAN26, ZSCAN30, ZSWIM6, ZSWIM8
Column: 12864_2020_7289_MOESM2_ESM.tsv--x
Caption: genes and this was observed in our selected annotated genes and new lncRNAs (Fig. **2**)  Additional file 2 List of differentially expressed annotated genes between “MSC” and “non MSC” groups

Genes (348): ABCB1, ABCB10, ABCB4, ACOT6, ADAD1, ADAM9, ADPRH, AIFM2, AMBN, ANGPTL6, ANKS6, ANXA7, AP5B1, APOA5, ARFGAP1, ARFGEF3, ARG1, ARMCX2, ARMCX6, ARMH3, ARSJ, ASNS, ATP1B3, ATP5PD, ATP6AP2, AVIL, BAAT, BAG3, BAGE, BAGE4, BAGE5, BBS1, BLOC1S3, BOD1L2, BTBD6, C6orf47, C9orf152, CA12, CACNG6, CASKIN1, CBX8, CCBE1, CCDC33, CCDC7, CCNA2, CCNK, CDH15, CDH16, CDH23, CELF2, CERCAM, CERS4, CES2, CGREF1, CHCHD3, CHST6, CKM, CLDN25, CLEC20A, CNNM3, CNOT3, CNOT9, CNTN3, COL17A1, CPNE1, CRYGN, CSHL1, CSNK1G3, CSPG4, CTDSPL2, CTNNB1, CUEDC2, CYBA, CYP26C1, CYP2R1, DAG1, DAP, DBF4B, DCP1B, DCTN3, DEFB105A, DEFB105B, DEFB116, DLG3, DLGAP5, DLX1, DNAJB8, DNM1, DNM3, DOK3, DONSON, DPP10, DSG2, DXO, DYNC2LI1, EARS2, EBP, EIF4G2, EIF4H, ELF4, ENAM, ENO1, ENPEP, ERI3, EVI2A, FBXO42, FCGR2B, FOXJ2, FOXP2, FSD1, FYTTD1, FZR1, GABARAPL2, GALNT5, GBA1, GHDC, GK3, GLIS1, GMPR2, GPR108, GPR52, GRAMD4, GTF2A1L, GTF3C4, HDAC7, HERC3, HIGD1A, HINT2, HMBS, HMX2, HNRNPA1L2, HNRNPDL, HPD, IFT140, IFT57, IGSF11, IKZF4, IMMT, INIP, INO80C, INTS7, IQCJ, IRAK2, ISL2, ITPRIPL2, JMJD4, JPH2, JPH4, KCNJ13, KCNQ3, KIAA1549, KIAA1549L, KIF3B, KLHL27, KLHL30, KRT6B, LGALS16, LMF2, LMNB1, LMX1A, LRIT1, LRP6, LRRIQ4, LSM7, MACC1, MAN2A1, MAOA, MAP3K6, MAPK1IP1L, MCCC1, MED26, MED31, MED8, MFSD6L, MGARP, MICA, MICU2, MIGA1, MISP, MMAB, MRPL11, MRPL13, MRPL3, MRPL30, MSGN1, MTTP, MUC1, MYL12A, MYL12B, MYLK4, NAA35, NCLN, NECTIN3, NFKBIB, NFRKB, NKIRAS1, NME8, NOTO, NRF1, NRSN2, NSFL1C, NSMCE3, NT5DC2, NTSR1, NUDT7, OPN1MW, OPN1MW2, OPN1MW3, OR10K2, OR1A2, OR2I1, OR4E1, OR4M2, OR4X1, OR52L1, OR5M3, OTOL1, OXCT1, PABPC4, PARVB, PAWR, PAX5, PAX7, PAX9, PC, PCDHGA6, PCDHGC5, PCED1A, PCSK9, PDP1, PEMT, PGAP6, PGM1, PI4K2A, PIGN, PIGQ, PKM, PLAA, POFUT1, POLE2, POU3F2, PPP2R3C, PRAMEF19, PROSER1, PRPSAP1, PRRT1, PSG1, PSG3, PSMC4, PSMC6, PUSL1, RAB11FIP5, RAB19, RAB5A, RAP2A, RBM47, RBP3, RCL1, RFK, RFX5, RNASEH2B, RPEL1, RPN1, RUNDC1, SACK1A, SAMM50, SAXO1, SCAF4, SCG2, SCIN, SCLY, SDCBP2, SEC22A, SERINC2, SERPINF2, SERPINH1, SERPINI1, SH2D7, SH3YL1, SHE, SIRPG, SLC15A3, SLC17A5, SLC22A9, SLC38A10, SLC39A5, SLC39A8, SLC5A5, SLC71A2, SLC9A7, SLX9, SPATS1, SRSF5, STAM, STOM, STOML1, SUCLG2, SV2B, SWI5, SYNRG, SYP, SYT2, TAS2R41, TBL1X, TBX5, TEKT5, TGDS, THPO, THY1, TIMM10B, TJP1, TMEM116, TMEM143, TMEM212, TMEM25, TMEM263, TMTC1, TNRC6A, TNS1, TOP1MT, TPGS1, TRAP1, TRARG1, TRMT112, TRPT1, TRUB2, TSPAN2, TUBB2A, UBALD1, UCN, UFSP2, UHMK1, UHRF1, VMP1, VNN2, VPS52, XRN1, XXYLT1, ZMIZ1, ZNF140, ZNF322, ZNF416, ZNF486, ZNF556, ZNF627, ZNF679, ZNF730, ZNF84
Column: 12864_2020_7289_MOESM14_ESM.ods-Feuille1-Unnamed_1
Caption: 3 retained Mlincs, predicted interacting proteins by LncADeep were submitted to Reactome (Additional file **14**)  Additional file 14 Potential interactions between selected Mlincs and annotated proteins, found by LncADeep

Genes (70): ANGPTL6, ARFGEF3, ARG1, ARMCX6, BAGE, BAGE5, BOD1L2, BTBD6, C9orf152, CCBE1, CPNE1, DLG3, DLX1, DOK3, DYNC2LI1, FCGR2B, FOXP2, FZR1, GABARAPL2, GBA1, GK3, GMPR2, GPR52, GTF3C4, HDAC7, IFT140, IKZF4, INTS7, IRAK2, ISL2, ITPRIPL2, KRT6B, LRP6, MAOA, MAP3K6, MICA, MYLK4, NME8, NRF1, OPN1MW, OPN1MW2, OPN1MW3, OR10K2, OR4X1, OXCT1, PAX7, PAX9, PCSK9, PDP1, PKM, POU3F2, PRAMEF19, PUSL1, RPEL1, SAMM50, SAXO1, SDCBP2, SIRPG, SLC22A9, SLC39A5, STAM, SYT2, TGDS, THY1, TIMM10B, TMEM116, TMEM263, TOP1MT, UHRF1, ZMIZ1
Column: 12864_2020_7289_MOESM14_ESM.ods-Feuille1-Unnamed_3

Genes (147): ACVR1, ADAT2, ADO, AGTR2, ALG2, AMBP, AMELX, APOL6, ASIC3, ATP5MC1, C10orf90, C1orf21, CA6, CCDC85B, CFAP221, CFP, CHADL, CHCHD2, CHST2, CMPK1, COL13A1, CT45A1, CT45A3, CT45A5, CT45A6, CT45A7, CXCL16, CYB5D2, CYP3A4, DEFB119, DHRS1, DNAJC5G, EHMT1, ELF3, EPHA3, ERO1A, EYS, FAM187B, FAM193A, FARS2, FASTKD4, FBXO6, FHL2, FITM2, FXYD4, GARIN6, GDPD3, GRAMD2A, HEPACAM, HHLA2, IGFBP1, INF2, ITPRID1, KAT2A, KCNMA1, KDM4C, LGI4, LHX1, LRRC28, MARCHF6, MAS1L, METRN, MGMT, MTX2, MYLK, NEURL4, OR10H2, OR2K2, OR2T27, OR52B2, OTOP2, PACS1, PAMR1, PDIA6, PF4V1, PI4K2B, PINK1, PLSCR2, POC1A, PRKD3, PRLH, PSAPL1, PTOV1, PTPN18, RAB3C, RARRES2, RASGRF2, RNF122, RNF130, RNMT, RP2, RPL24, RPS15A, RPS2, SELENOP, SETDB2, SH3BP4, SLC17A6, SLCO4C1, SMAP1, SMG6, SNAP25, SOST, SPATA3, SPEM2, SPINT4, SPO11, SPP2, ST3GAL1, STAB2, STXBP5L, STYK1, SUCLA2, TASP1, TCHP, TFF3, TIPRL, TLR9, TMEM100, TMEM129, TMEM94, TNPO3, TRIAP1, TRIM14, TSACC, TUBA1A, TUBA1B, TUBA1C, UBAC2, UBB, UGT1A9, UNC5D, USP3, USP45, VEGFD, VSTM5, WDR72, WNT7A, XPO7, XYLT1, ZFP3, ZFP69B, ZNF317, ZNF404, ZNF506, ZNF700, ZNF709
Column: 12864_2020_7289_MOESM14_ESM.ods-Feuille1-Unnamed_5

Paper: PMC8178833
